Paper: PMC10727393
Source: Rummagene, which extracts columns of genes from supplementary tables. Genes are given as human symbols even where the study used another organism, and not in the table's order.

Column: JAH3-12-e030661-s002.xlsx-SuppTab9-Unnamed_3; JAH3-12-e030661-s002.xlsx-SuppTab9-Unnamed_4
Caption: rs6428792, rs10923752, rs10923748, rs6428794, rs12036872, rs4304634, rs764891110, rs4659150, rs4659146, rs2885227 as reported in Figure **S1**  Tables S1–S15  Click here for additional data file
Genes (21): BNIP3L CDCA2 DOCK5 DPYSL2 EBF2 GNRH1 HAO2 HMGCS2 HSD3B1 HSD3B2 KCTD9 NEFL NEFM NOTCH2 PHGDH PNMA2 PPP2R2A SPAG17 TBX15 WARS2 ZNF697
